Paper: PMC4849175
Source: Rummagene, which extracts columns of genes from supplementary tables. Genes are given as human symbols even where the study used another organism, and not in the table's order.

Column: v1.xml-Table_11-Unnamed_3
Genes (6): FAM174A, LPL, APOC1, LIPC, GCKR, NEBL
